Paper: PMC3583480
Gene lists read by software from the paper's tables and supplementary files (Rummagene). Names were converted to human gene symbols, whatever the organism studied; row order is not kept.

Column: or-27-04-0959.nxml--Primer_name
Caption: Mix (Applied Biosystems) and 200 nM of forward and reverse primers as shown in **Table I**  Primer sequences used for real-time PCRBRCA1DNA-PKMGMTp53ATMATRGAPDH
Genes (5): ATM GAPDH MGMT ATR BRCA1
